Paper: PMC12794510
Gene lists read by software from the paper's tables and supplementary files (Rummagene). Names were converted to human gene symbols, whatever the organism studied; row order is not kept.

Column: main.nxml-Table_1-Gene
Genes (11): COX7C ITGB5 ITGB6 ACOX2 ITGB8 NQO1 ACSL6 COA6 ADIPOQ ME3 GAPDH

Column: mmc2.xlsx-Table_S3-Unnamed_1
Genes (380): IRF6 SMG6 G3BP2 TXNRD1 DIS3L ENTREP2 CSF1 BMPR1B NCKAP5 COL6A6 EHBP1 MPP7 AP1S2 MRPL17 ADIPOQ GALNT18 ZCWPW1 APBB2 PDE4D CHRDL2 SH3RF2 USF3 HDAC6 NCAPD2 SNX10 PHKA2 LYSMD3 NQO1 TOB1 SDR39U1 ARMCX6 SLC11A2 MTO1 ARHGAP20 WSB2 IGFBP5 CLYBL VWA2 FXN ZBTB18 NDUFAF2 NFASC COQ8A METTL22 STRADA TRAF3IP3 NDRG2 ABAT TRAPPC3L LAMB3 SGCB CCM2 ATG16L2 CHD3 LAMB1 KAT14 KCNK12 UBE2T MPDZ PLEKHA6 STAB1 AUTS2 SPOP CTNNBIP1 PAIP2B RETREG1 P4HA3 S100B PLN MCL1 GPCPD1 GRIP2 TRIM5 GLDN PLEKHA8 BMAL1 CENPU NDUFS1 OCRL ARK2N FAT4 PRKAG2 MFF TNFRSF1A RC3H1 ANKAR DLST CHD7 ATP1B2 CDC42BPA ARHGEF5 FAF1 MICAL1 F3 PHACTR1 MRPL37 MYO7A ARRDC3 PLSCR3 ITGB6 POLR1A CCNB1IP1 LDLRAP1 ARHGAP44 PPP1R2 LIMK2 GPR155 ATP7A NR1D1 USP1 COL4A4 GCLM STAMBPL1 DCUN1D5 POLG2 TCAF1 EPN3 NKIRAS2 ARIH2 TBC1D8 MYH8 DYNC2H1 LXN SMOX TMEM100 OSBP CHRNA1 NAV1 TXN CCL2 WASHC3 COQ2 PHLPP2 PCDHB5 C4orf54 VASH2 SPPL3 PDK4 LYRM1 KIZ B3GALNT2 NT5DC2 MECOM KLHL38 SOBP KRCC1 KCNS3 REP15 BNIP1 TP53BP1 DPF3 CYB5R2 CRIM1 MRPL19 KLHL27 SRXN1 ITGB5 SLC2A1 MME ELK4 ARID5A FEZ2 SLCO2B1 LPIN1 PEX2 BBS7 COPG2 PDZRN3 TIMP4 ATP13A3 NT5C1A CLEC14A TCN2 PPARGC1A PTGR3 AXIN2 TBCEL-TECTA CA3 OXCT1 MGP PDE2A COL4A3 PRRX1 NR4A2 PTPN11 NFE2L2 LPIN2 METTL21C FBXO40 EDA2R PRR32 USP45 HES1 XRRA1 BRAP ASB4 MICAL2 TMEM177 ACTC1 ANKRD37 TSPYL2 SPECC1 ACOX2 ACSL6 GOT1 CLIC5 PQBP1 NR1D2 CHP1 ANKRD23 ABHD13 ATP8B1 NFIL3 RELT CRY2 PANX1 HLF PTGR1 MFSD2A MRPL44 ARHGAP18 PPDPFL C1R NSUN6 HEATR4 APPL2 EAF1 ADK TLE4 ANKH ME3 RAB29 PRKAG3 TTC39B EIF4EBP2 G0S2 CMC2 RNASE1 RND3 WDR6 ABCA4 PIK3IP1 CPNE8 TOM1 JUP ABCA6 CNTD1 MDH2 GPRC5B MEF2C POPDC3 KLF9 NRIP2 RASSF9 PCED1A FGL2 WDR81 LRBA P2RY6 CEP295 PAK1 HGF UROD CACHD1 ASAH1 DNAI7 CISH AMPD3 YIPF1 MAPK6 NMT2 IRF2BPL ADH6 PLA2G15 TMEM131L LMO7 PDE10A NEURL1B CKMT2 TSTD1 SLC22A3 SEMA4F REXO2 P3H4 NBEAL1 CENPC SLC38A4 TTC21B CHSY1 VIT FRRS1 RSAD1 ATP1B4 ASB10 CHRNB1 TMT1A PAX3 SLC38A6 GNPTAB HSPB3 SIGLEC1 PIP4K2B MAPKAPK2 C18orf54 AP4B1 FAM20B MID1IP1 ARHGAP32 ARL3 RUNDC1 LEO1 GOLGA7B ARAP3 TOR3A CILP ZBED6 TCP11L1 NUTF2 HMOX1 ABCB10 SPATA24 USP11 CREG1 RARA TBX15 PRKRA RHOBTB1 OCIAD1 AGBL5 SLC38A2 TCEAL7 ITGB8 CD302 GJA1 KLF5 UCHL3 DAPK2 RBM34 XRCC5 MRPS35 CA9 IFT74 INPP4B TP53I3 CYP4B1 PTER LMOD3 PHACTR2 IFT122 PARM1 MVP INSIG1 ENKD1 TRMT10B TMEM245 CYP1B1 TRIM45 PRMT9 DDR1 RALGAPA2 CHRNA9 RHOB FILIP1L TCTN1 SORD PPM1K CDKN2AIP ST3GAL2 KCNJ8 PTGS2 DYNC2LI1 COA4 RNF169 JMJD7 BCO2 NFKBIZ ENPP6 CENPO PWWP2A ZNF41

Column: mmc2.xlsx-Table_S4-Unnamed_1
Genes (53): TLE4 S100B KCNK12 MVP MYH8 NFIL3 PPP1R2 CA9 PIP4K2B ITGB6 FEZ2 MID1IP1 SLC38A4 CYP4B1 KLF9 PAX3 PRRX1 ABCA4 CHRDL2 STAMBPL1 G3BP2 CISH CACHD1 PPARGC1A ENPP6 MPDZ ITGB8 CLIC5 SGCB AMPD3 IRF6 EIF4EBP2 ARIH2 DAPK2 UBE2T PTER ABAT MFF PAK1 ACSL6 RC3H1 GPCPD1 VIT KAT14 ATG16L2 FRRS1 COL4A4 BMAL1 SRXN1 GOT1 IGFBP5 DDR1 GALNT18

Column: mmc2.xlsx-Table_S8-Unnamed_2
Genes (96): NDUFS2 ERAL1 EIF2B2 ISOC1 RINT1 FASTKD4 ACLY HRG ASB10 EPHX1 SLC25A35 ASB16 NUDCD1 NME4 NDRG2 IMPA2 NEURL2 CD82 IPO13 STARD10 COL6A6 CLIC5 PAK1 SEC24D APMAP NAAA GPT2 EIF4EBP2 GARS1 NDUFS5 OCIAD1 MYH8 MRPS9 ENDOG SMYD3 BIN3 CTSZ PHACTR1 SLC16A1 NAA35 PRKAR2B DIAPH2 SLMAP USP39 SPCS1 GSDMD SLC37A4 ME1 NUDT15 TMUB1 CES2 SAE1 CALU CLPP RPL27A NDUFB9 MANF RAB23 PPP2R5D DTNA RPL18 LPP GMPPB SIRT5 APOD RELCH CA1 GALNT2 PDE4D CRYZL1 PSD2 MMUT CLIC4 POLR2M ITGA1 SERPINB9 TRIM28 COQ6 KIAA1217 ITIH2 CAT TIA1 DYNC1LI2 DYNLT1 CCAR1 NUDT12 SPCS2 KRT71 ACSS1 KRT15 CTSV RABGGTB KLHL33 MOCS2 H1-4 EMC7
